Source: Rummagene, which extracts columns of genes from supplementary tables. Genes are given as human symbols even where the study used another organism, and not in the table's order.

Genes (10): ALCAM, CD34, CD44, ITGB1, KIT, NT5E, POU5F1, PROM1, PTPRC, THY1
Column: v1.xml-Table_1-Cell_Surface_Markers

Paper: PMC3113522
